Gene lists read by software from the paper's tables and supplementary files (Rummagene). Names were converted to human gene symbols, whatever the organism studied; row order is not kept.

Genes (908): UNC50 RHCG MAP7 RAX ZNF678 NUP210 OR51M1 PKHD1L1 TMPRSS11A MTCL2 UBXN11 KDM4C MOCOS RRBP1 MYO1A CDH23 CETN1 SYNE1 ACAD10 IGSF9 YTHDF1 DPP9 OPRM1 RBM44 ANKFY1 SAMD9L NRSN2 TEP1 AFDN LTV1 OR52K2 ULK4 SYT16 ITGA7 CEP162 ATP2C2 SRGAP3 MEP1A PACRG BPIFB4 DNAAF1 OCA2 AGBL1 CSAD CILP VPS35L SLC7A2 WFIKKN2 AADACL3 ERCC4 RYR3 IGSF8 SLC35F2 ARPP21 PLAGL2 HMCN1 MICAL2 CACNA1G EXOC3L4 CARS1 ADCY6 TSHZ2 IFIH1 CLEC11A SKIC2 CPT2 TRIP12 TROAP APOBEC1 C10orf71 PDK4 MICAL3 TSPAN15 GTF3C3 INO80C PLD1 MDN1 MPDZ SYVN1 SPHKAP BIN2 KCNH6 FBN2 LAMC3 HEATR1 SERPINB4 CLSPN PIGV KLHL35 SLC5A2 KLC3 LARS2 PCCB SBNO2 XRRA1 MYH7 CRTAC1 SPATA20 PDYN FLNB KLHL28 ACSM5 PRAG1 VWA2 MLNR SLCO5A1 SLC24A1 CTNNAL1 GEMIN5 KRT74 FARSB NFE2L3 PCDHGA7 DOCK4 MAP2 SPEF2 PRKD2 TRIM6-TRIM34 NAT1 SLAIN1 USP38 TIE1 SRRM2 NPAT BIVM-ERCC5 USP34 BAIAP2L2 TTLL10 CSTB GSTCD CR1 ADGRV1 ECT2 KRT82 OTOF SOS2 MKI67 CDIP1 PDHA2 CTCF EPHB2 ACOX1 HMGCLL1 SLC34A3 CRBN MAP1B CLSTN2 LAMA4 TUFM TAGLN2 RBM47 MCM3 NFAT5 LLGL2 SYDE2 ELK3 COL1A1 TENM2 PRLR SIRT1 PLEC UGT2B10 CAD CPT1A OR11H4 WWC2 SNX17 GNAO1 PARP4 CHIA FBRSL1 ELOA2 SYNJ2 KCNN4 MDGA1 NLRX1 ATMIN HNRNPUL1 PDZD7 CAPN5 VWA8 NSUN5 LIAT1 MGAM OGG1 CASKIN2 AP1G2 CCDC40 GMPPB FTO ALX1 MYH10 ADGRB2 ZC3H18 PLCL1 S1PR5 LAYN CACHD1 RRP1 GHSR PDLIM7 SLC3A1 EML4 SRSF12 CAMK1 ECHDC2 NADSYN1 ARID5B GARIN5A CEP290 PSKH1 OR6B1 CTNND1 ARRB1 RNF135 PIP4K2C PYGL ARCN1 SLC34A2 FGD5 PPP2R3A ACTN4 PLPPR3 KHK AK5 ZSWIM9 SECISBP2 BORCS5 MAP9 GPATCH8 DCHS1 NUP188 TOX4 FSTL5 GJB6 ASTN2 OSBP2 OR13J1 APBA2 PNPLA1 PTCH1 MYH1 PRC1 OTOGL TSHB YIPF2 ITSN2 SFXN3 PIK3C3 PPL CLRN3 CCDC30 GARIN4 PHAX SCARA3 TMPRSS2 ANXA3 IL33R NUP93 DISP3 LRRC10 PPEF2 EPHX1 EEFSEC ST8SIA6 ARL16 MYH9 DENND2C RAPSN CYP3A7-CYP3A51P RIOX2 RPL3L ACVR1C KRT80 PLA2G4D NAGPA CEP41 NRAP HYAL4 EML2 FAM20C TSR1 NBEAL2 NUCB1 TAF12 TNFRSF10A THG1L COL6A2 HECTD4 ANXA11 SCN1B MCUB DNAI1 UPB1 SYF2 ANXA13 FAT1 ZNF628 SMPD3 SCMH1 HHIPL1 G6PC1 C7 VPS13C UTP20 LRPPRC R3HCC1 LAMA5 NAPRT OR5P3 BLTP3A ASB8 KY RIPOR1 FLII DNAH12 CIB4 RAD50 ZFHX4 CPA3 MATN4 MRPS9 AP5Z1 MRPL9 GRAMD2A SUZ12 CDC50B WDR31 HELZ MFF SERINC2 NET1 SLC33A1 MYO18B ABLIM1 MUS81 AJUBA LUM ZZEF1 MT1H ATXN7 ECT2L POP5 DLGAP4 MX1 BPNT1 ZNF276 LYST RCVRN COL9A1 TECTA GPRC5D ANKHD1 SIM1 ERMAP PRXL2C EGFLAM IPPK HARS1 RALGAPA2 GPATCH2 SAAL1 AFG2B TANC1 TSLIG1 PKP4 TTR RECK GALNT7 LMTK2 DNAH3 TULP4 MEGF9 HEYL ABCA13 PCSK6 PDE1A DAAM1 ALOX5 PNMT ADNP2 ZNF556 MADD CATSPERD MSH3 TRIM32 ADAM33 SLC7A14 EPHA2 TOX2 CAMTA2 ADAMTS13 FBXO40 ARHGEF7 PEX13 MAPK8IP2 ABCG4 JADE2 PDE3B MAP3K6 SEPTIN3 PALS1 SLC46A1 SLC12A9 MOGAT1 DNAJC13 PTPRR PCLO INTS1 ABCG5 CLCA4 ITIH2 PARP2 ELP1 FBF1 CCDC47 GHR OR52N4 WDR86 CXCL3 DHCR7 XKR4 ECD FOCAD ZWILCH NUMB ATP13A5 MTSS1 PCDHGB2 ANKHD1-EIF4EBP3 ODAD3 ROR2 DENND3 CAPN11 CDC14A CSMD3 RIC3 TRIM3 MYO1H ARRB2 MSH6 HSD17B4 ALG10B PLXNA2 XKR9 IL17RB ALDH4A1 CTNNA3 MOGAT2 PALLD COL11A2 TIMM22 MROH6 BOC OR6B3 EPX OTUD7A ZBTB20 FAM81B CEMIP NPR1 KRT20 STIM1 ZNF24 SORCS2 TGFB2 MC3R SBF2 TRIOBP CYP3A7 DNAH8 KLHDC4 TMEM266 LMNA TNS3 SELENOO TRAPPC11 FRMD5 KIF26A PIK3R3 INPP5E LCMT2 DYNC2I1 ZNF280A CHD1 GTF2H3 APTX WARS2 ZNF511 KRTAP5-11 HS1BP3 IGSF11 KRT7 GDPD5 CASZ1 SLC25A29 IKBIP PCDHA1 STAT5A KCNQ5 YTHDF2 YIPF1 G3BP1 RLN3 OXA1L SPEM2 LTBP1 RPS3A NUMA1 AAMP BRINP2 ADAMDEC1 ERCC5 AMPD3 SHPRH DNAH1 CARMIL1 SLC10A2 PCDH12 EFHC1 LEMD3 SERPINB1 ANGPTL8 GPR176 SLC49A3 LCN9 ZNF440 DRC1 LGI4 TENM4 HBZ XAB2 CPA1 HNF4A CASP5 GALNT6 AGT SLCO1A2 KLHL38 FANCG PFKL METAP1D SMG6 RPP14 DDX6 HEATR6 SNAI3 MYO1C PAFAH2 PDZRN3 PIEZO1 CNBD1 AMH CXCL8 ROBO4 PEX5 GLDN PATJ SPG11 DMAC2 HOXB13 PIAS4 SERPINB9 MAPKBP1 ARG1 ELMO3 SATB2 OR2M2 LAMB4 FAT4 DNAJB13 ANPEP H1-2 BDH1 TMEM240 SLC4A4 UBAP2L EPS15L1 CACNA2D3 PTGFRN SLC1A7 ZDHHC5 USP19 HAS3 SCAND3 NEB DOP1B MUC16 PCYT2 ATAD2 CDR2L DYNC1H1 ZNF324 OR51V1 CES5A SOFU1 CD109 EPHB1 SERPINA3 PRSS33 CSPG4 EXPH5 MTMR6 CDK5RAP3 SERPINB11 PTGER1 SLC71A1 ZNF777 CEP192 ZNF441 INSRR SCLY SERPINA1 TRIM35 PRMT2 CDH24 USH1C PRDM9 RAB25 EPS8L2 HUS1 KLF11 DCAF17 RPAIN TTN EFCC1 QPCTL PLD4 WDR17 C1orf116 CHMP6 SIVA1 PTPRG MTSS2 PDZD9 NOB1 NCAPD2 LRTOMT FIGNL1 CORO2B PBK RASAL2 PTPRK MTMR14 COL15A1 FCGBP CARD6 SDK2 MYBPC3 OLFML2B SH2D3A BUB1B LSS ATP6V0D2 RNPEP MMP9 ZAN PTCHD3 SLC6A13 MMP10 SLC43A1 RFC1 MMP1 SOD3 DNAJC28 SEMA3D KIF17 OSTF1 PSIP1 TSEN54 GCC2 NCOR2 RNFT1 C6 SLC38A2 ADCY3 DNAJA2 MNX1 BLZF1 KYAT3 IQGAP2 SCN5A CLMN STX11 COL14A1 HSPA1L WDR36 GUF1 MRPL51 SLITRK6 NPTXR FKBP2 CDHR1 NOD2 YIPF5 MYH6 MYO3B NFATC1 PIKFYVE TGFBRAP1 KCNC3 SEMA6D RBM20 SLTM ITM2C ANK1 SHOX2 MAP3K9 ADGRG3 GTF2F1 CACNB1 ZDHHC21 ANK2 ARAP2 GCA CCDC66 COL7A1 GOLGB1 FGB PTPRU RPL7L1 RBMXL1 SIGLEC1 UTRN FOXO1 CDK5RAP1 PHKB ANO7 RGS2 DUSP5 MYOF SH3TC1 POU1F1 MYMK ULK1 TYR ASPM TCF7L2 LPIN2 NBEAL1 ENPP3 GREB1L USP29 NEO1 PRKN KRT12 KCNJ14 MTREX TAF1C CX3CR1 PODXL HAL SH3BP5L MX2 CELSR2 CACNB2 ANKRD28 NSD2 KCTD16 ACTL7B FASTKD3 RRP8 KIF1A MACF1 SSX2IP TBC1D22B CNGB1 UBR4 LIPT2 CEP250 FCRL4 ARHGAP21 NIPA2 SYNE2 CSMD1 CLPX PGLYRP4 DHTKD1 LRRC8E DSG1 PAICS M1AP ANP32D LENG9 IFI16 PLSCR4 DRAXIN CCDC59 RTN4 HIBCH PRPF40B MR1 CRTAP LRRC58 DEFB125 VANGL1 LRP5 MYOM1 HIF3A PRKACB DYNC2H1 ZC3H3 GALNT14 TRAP1 CCDC63 NOL6 ARHGEF4 ERCC2 GLB1L3 SH2B3 ZNF551 AMPD1 UNC13C EXOC4 AMIGO3 PROB1 FTH1 ZNF223 DNAH2 DNHD1 TLN2 HSD17B14 ATL3 CPNE3 ZNF43 TTC7A HADHB OBSCN TOP1MT TMEM35B GCNT3 EPO FHOD3 DNAH6 GLB1L SNRNP40 ZNF143 GATD1 DSCAML1 FAT3 RLBP1 MYO9A LAMA3 IGSF22 ATG7 ATG10 PROZ LRP1B DPP10 FFAR2 PEX11B DOCK3 HSPG2 EYA1 UNC5B ZNF585B IGFL2 NCKAP1L BMP3 RAPGEF6 AFG3L2 ATP8B1 CD8B APLNR KRTAP10-3 HS3ST5 TCEA1 TCIRG1 RNF123 PREPL CABLES1 KRT84 TCN1 TRIM34 TIGD2 PLB1 ESPL1 PREX2 MTHFD1L STARD3 MC5R B4GALNT1 COL3A1 BSN ZNF140 TDRD5 GABPA ZNF92 MAST4 RDH13 KRTAP9-1 COG1 MYOM2 EVI2B DRC5 PUF60 C7orf57 PARVA CYB5D1 KCNE2 ZNF829 ZNF444 EARS2 TRIM42 UBXN1 RIPK3 HDHD2 WDR27
Column: supp_g3.115.021345_TableS1.xlsx-LOF_and_Missense-gene_symbol; supp_g3.115.021345_TableS1.xlsx-LOF_and_Missense-gene_symbol_1
Caption: Supporting Information

Genes (617): DLGAP4 SLC10A2 SECISBP2 MYH1 NEO1 UNC5B SLC6A13 RIPOR1 LUM FBN2 STARD3 SYVN1 BRINP2 NOL6 CEP162 EPHA2 WDR17 HSD17B14 PBK PTPRG HEATR1 CRBN GCC2 TEP1 LMTK2 ZWILCH CAMTA2 ENPP3 VPS13C GOLGB1 PRMT2 ARHGEF7 ARCN1 ANK1 IPPK PREX2 PARP4 CDK5RAP1 DSCAML1 PDZD7 DPP10 ATP8B1 FGD5 CRTAC1 GALNT7 SBF2 UBXN1 MAPKBP1 PPEF2 MTMR6 TSEN54 TMEM35B DNAH3 MRPS9 RNFT1 OCA2 ULK4 TNFRSF10A AMPD1 PATJ CEP250 ADCY3 SPEF2 MX2 MEP1A HAL CPT1A MX1 PRDM9 GLB1L AP1G2 PODXL STAT5A CAD MYH10 SLCO5A1 DAAM1 LYST ARPP21 SYNJ2 MCUB TBC1D22B CES5A TIE1 MICAL3 NOB1 MRPL9 GUF1 CPT2 KLHDC4 PDLIM7 TRIM42 CACNB2 MYMK PLD1 MICAL2 GTF2H3 UBXN11 MROH6 DNAAF1 MGAM CAPN5 SERPINA1 SRGAP3 SLC38A2 RIOX2 COG1 MUC16 NEB BIN2 TRIOBP UPB1 NRAP SLC43A1 SPG11 LTV1 BLTP3A CR1 LRRC58 C6 CDHR1 DENND3 ANKRD28 IGSF8 PLCL1 SLC33A1 SFXN3 CDIP1 AFG3L2 MYBPC3 ULK1 GLB1L3 C7orf57 DOP1B SELENOO UBR4 CSAD CHIA PCCB HMGCLL1 OXA1L ZNF324 ADAMDEC1 KRT74 ERMAP B4GALNT1 YIPF1 ERCC4 KRT7 ABCG5 SERPINB9 PHKB DNAJA2 ARHGEF4 EPS8L2 CLPX COL3A1 LSS ADNP2 CSTB SIVA1 CCDC40 WWC2 EPHX1 PARVA SCLY ECT2 CXCL3 ELMO3 DYNC2I1 LGI4 AK5 TRIM3 CLSTN2 TUFM RGS2 SH2D3A ANXA11 DNAH2 TMPRSS11A GREB1L MYH6 TENM2 LRTOMT MMP10 HUS1 NSUN5 PLB1 CLSPN SLC7A14 TCN1 LAMB4 TLN2 LCN9 NBEAL2 USP19 SIRT1 RAPGEF6 GRAMD2A SHPRH GALNT14 SLC35F2 CATSPERD NLRX1 NFATC1 ADAMTS13 RTN4 COL15A1 GARIN5A KCNH6 MYO1A PEX5 EXOC4 CAPN11 DNHD1 MR1 CPNE3 MUS81 FANCG LAMA4 HIBCH IGSF22 PTGFRN EPS15L1 ZNF511 SLC7A2 SLTM ARID5B TOX2 LRP5 NAGPA PFKL PCYT2 ACSM5 IQGAP2 ABCA13 EPHB2 G3BP1 RAPSN KCNQ5 ST8SIA6 XAB2 IL33R TMEM266 NUMA1 CSMD1 CDC14A RFC1 DMAC2 SPHKAP GABPA PALS1 CAMK1 SYNE2 DISP3 SORCS2 CACNA1G MTHFD1L NPR1 FTH1 TTN TDRD5 CTNNA3 ZNF143 CASKIN2 NADSYN1 SCMH1 NUP93 FLNB ERCC2 ACOX1 IL17RB ALOX5 RNF123 GATD1 EARS2 BOC TAF12 CTCF TANC1 SH2B3 TNS3 FBF1 MYOM2 CD8B NCAPD2 FCRL4 ANPEP PYGL ITGA7 CDK5RAP3 ZNF276 RIPK3 EGFLAM ARRB2 ARRB1 TRIP12 FASTKD3 AP5Z1 DPP9 GCA DRAXIN MTSS1 PIEZO1 CYP3A7-CYP3A51P TMEM240 PTPRU ROBO4 MOGAT2 HS1BP3 RAD50 ADGRV1 INSRR KRT12 SPATA20 NUMB PPL INPP5E LMNA GNAO1 HDHD2 CHMP6 HNF4A SLC3A1 TENM4 CNGB1 ITIH2 CARS1 USP34 ARG1 MSH3 NCOR2 CARMIL1 NAPRT HIF3A KCNC3 CLMN KLF11 VPS35L PRPF40B HNRNPUL1 FBRSL1 MYO1H MCM3 CXCL8 FAM81B RDH13 SATB2 TULP4 SLC4A4 AMPD3 CEMIP ADAM33 OLFML2B HELZ GTF2F1 FRMD5 STIM1 MYH9 NCKAP1L MAP7 MTREX APOBEC1 MPDZ PIK3C3 ZSWIM9 TRAPPC11 CHD1 LARS2 TIMM22 DHTKD1 SLAIN1 MDGA1 PIKFYVE COL11A2 ABCG4 MYOM1 AJUBA ZC3H3 LEMD3 RYR3 ZAN TECTA PTPRK RHCG MYO3B MAP3K6 COL7A1 GEMIN5 MYO1C MTMR14 CEP41 SH3TC1 BIVM-ERCC5 SOS2 PREPL TOP1MT EYA1 ZBTB20 OTOF TSR1 SLCO1A2 POP5 ASPM ATP2C2 CACNA2D3 DYNC2H1 LLGL2 HECTD4 MYOF CCDC59 HMCN1 MDN1 CTNND1 MACF1 SBNO2 CCDC30 HADHB HSD17B4 CSMD3 PAFAH2 ITSN2 CRTAP AGT CCDC63 ATXN7 CLRN3 COL6A2 VWA8 WDR31 SLC25A29 C7 MAP2 FHOD3 MMP9 DNAH12 GPATCH2 TGFB2 SIM1 MYH7 VWA2 R3HCC1 ARHGAP21 ATP6V0D2 MADD RECK EEFSEC DNAH6 FGB RAB25 DNAJB13 DCAF17 CEP192 FBXO40 DNAH1 XRRA1 NUP188 GSTCD DNAJC13 PIP4K2C ITM2C ODAD3 UNC50 ATG7 USP38 APBA2 DENND2C OTUD7A RALGAPA2 FAT1 COL14A1 TCIRG1 SYF2 NET1 MYO18B ATL3 ECD RPP14 CPA1 RPAIN SERPINB4 CORO2B CDH24 APTX OPRM1 SLC24A1 FAM20C LPIN2 SAAL1 CNBD1 EML4 EPO HARS1 NPTXR RRBP1 ANXA3 ZDHHC5 ALDH4A1 QPCTL CASP5 COL1A1 KLC3 WDR36 SEMA3D PKP4 FSTL5 TCEA1 RBM44 LAMA3 TROAP KHK LRP1B SSX2IP PRSS33 CDH23 USH1C MAPK8IP2 LAMA5 ZC3H18 CEP290 CTNNAL1 ACVR1C OSBP2 PDZRN3 TTC7A NUCB1 TMPRSS2 PALLD MKI67 AFDN KRT20 ZZEF1 IFIH1 XKR9 KIF1A HSPG2 PUF60 GLDN CACHD1 SMPD3 SLC34A3 KIF17 DNAH8 ACTN4 KLHL28 MOGAT1 TSPAN15 PRKACB CASZ1 NBEAL1 ASTN2 CIB4 UBAP2L KCNN4 CD109 SERINC2 BUB1B TYR ADCY6 SLC1A7 DOCK3 EML2 BPIFB4 PLXNA2 PAICS CACNB1 KRT80 SERPINB1 ANGPTL8 MT1H ARL16 LAMC3 ARAP2 RRP1 ANKHD1 YIPF5 GALNT6 LTBP1 SNX17 INTS1 UTRN SCN5A SCARA3 OBSCN MAP9 ELP1 ECT2L ATAD2 GHR IGSF9 PKHD1L1 DYNC1H1 HEATR6 SCN1B PRKN NUP210 SLC34A2 NPAT IFI16 RPL3L FLII RLBP1 OTOGL CABLES1 PLSCR4 ACAD10 EXOC3L4 SIGLEC1 MFF WDR27 PNMT MMP1 GDPD5 ANKFY1 PNPLA1 SRSF12 KDM4C
Column: supp_g3.115.021345_TableS1.xlsx-LOF_and_Missense-sp_GENE
Caption: Supporting Information

Genes (90): SLC44A4 NAGK TAGLN2 TEKT1 TEX9 ABCG1 ENSA SELENOH PLA2G4A TINAG SMARCAD1 BDKRB1 HIPK1 THEMIS2 E2F7 ATP8B4 NUMB COL18A1 SLFN5 PFDN6 ZNF665 ATXN2L TEX14 NAA60 TCP10L EVI5 CLUH LYPD5 NFYC RBMS2 ALOX5AP GNPDA1 SETX NDUFB9 PIK3R6 L1TD1 ARHGEF15 LRRC4C GNAO1 ZNF562 TOP6BL TYR MFAP5 NLRC5 SETDB2 MCM3AP HMMR AP3D1 ZNF774 CHN1 MUC2 WDR17 ADAM8 DNM2 SETD5 ANXA11 RYR2 ZNF107 B3GALNT1 CD1C NFKBIL1 XRCC2 MAPK9 EPB41L3 CFAP43 NBPF3 PTAFR IFT172 DCAF1 CLYBL REG4 CSMD2 RHOBTB3 NAA15 TAF1C NF1 CTNNA3 DACH1 ERMARD SMYD1 EMC10 ARHGEF25 TTI1 ABCA4 IFT140 CRYBB3 AP1B1 BANK1 LGMN TOX
Column: supp_g3.115.021345_TableS1.xlsx-Splicing_-_NEG_T2-gene_symbol; supp_g3.115.021345_TableS1.xlsx-Splicing_-_NEG_T2-gene_symbol_1
Caption: Supporting Information

Genes (92): SMYD1 CFAP43 TAF1C RBMS2 ABCG1 THEMIS2 AP1B1 E2F7 GNPDA1 CLYBL RHOBTB3 LYPD5 NAA15 IFT140 NAGK TEX9 NUMB NFYC ZNF107 ZNF774 PFDN6 MAPK9 BDKRB1 PIK3R6 NF1 EPB41L3 REG4 ADAM8 SETX TEX14 NUP62 NDUFB9 ZNF665 TTI1 SELENOH IFT172 ANXA11 ATXN2L COL18A1 ARHGEF25 MEF2C SLFN5 HIPK1 CTNNA3 L1TD1 NFKBIL1 GNAO1 DNM2 TOP6BL TAGLN2 SMARCAD1 NAA60 RYR2 SLC44A4 ERMARD EVI5 ABCA4 ARHGEF15 MCM3AP ALOX5AP CD1C AP3D1 WDR17 XRCC2 TINAG LRRC4C PLA2G4A PTAFR TOX ZNF562 CHN1 TYR B3GALNT1 MUC2 MFAP5 CSMD2 CLUH CRYBB3 DACH1 LGMN TCP10L ENSA SETDB2 DCAF1 EMC10 NBPF3 BANK1 SETD5 TEKT1 NLRC5 ATP8B4 HMMR
Column: supp_g3.115.021345_TableS1.xlsx-Splicing_-_NEG_T2-sp_GENE
Caption: Supporting Information

Paper: PMC4632064
